Paper: PMC6775463
Source: Rummagene, which extracts columns of genes from supplementary tables. Genes are given as human symbols even where the study used another organism, and not in the table's order.

Column: mBio.02262-19-st005.docx-0-7DPI
Genes (15): NCF4, ZAP70, POU2F2, TBX21, PSMB8, BATF, SOCS1, SLC2A1, TAP1, SH2D1A, IRF1, HLA-DRB3, IRF8, FCER1G, BTK
